Paper: PMC8410045 (part 1 of 3)
Gene lists read by software from the paper's tables and supplementary files (Rummagene). Names were converted to human gene symbols, whatever the organism studied; row order is not kept.

Column: jciinsight-6-146356-s234.xlsx-Table_S3-Unnamed_1; jciinsight-6-146356-s234.xlsx-Table_S3-Unnamed_2
Caption: Supplemental table 1
Genes (7): DEFA3, FSCN1, KLK8, MMP1, PHLDA1, STRIP2, TBX15

Column: jciinsight-6-146356-s235.xlsx-CRC009Tumor-Unnamed_6
Caption: Supplemental table 2
Genes (414): A2M, ABHD4, ABI1, ACACA, ACOX3, ACSL5, ACTN4, ACTR10, ACY1, ADA2, ADAMTS4, ADD1, ADNP, AHCYL1, AHCYL2, AHNAK, AHSA1, AKTIP, AMOTL1, AMOTL2, AOC1, AP2S1, AP3D1, AP5Z1, APBB1IP, ARHGAP1, ARHGAP18, ARHGAP24, ARHGAP35, ARHGAP5, ARHGEF2, ARIH1, ASAP1, ASAP2, ASH1L, ASTN2, ATM, ATP1B1, ATP6V0A1, ATP6V0D1, ATP6V1A, ATP9B, AVL9, AZIN1, BAIAP2L2, BBS4, BBS9, BCAR3, BCAS2, BHLHA15, BMS1, BNIP3, BRAP, BRIX1, BTBD10, BTN3A3, BUB3, BZW2, C11orf96, C1D, C3, C4A, CAB39, CACYBP, CAND1, CAPN7, CAPRIN1, CASZ1, CCDC59, CCND3, CCNE2, CCR8, CDC50A, CELF1, CEP89, CEPT1, CHMP2A, CIZ1, CKAP4, CLCA1, CLPTM1, CLTC, CMIP, CNOT1, COG1, COL12A1, COMT, COPA, COPB2, COPS4, COX4I1, CPSF7, CPVL, CRNKL1, CROT, CSNK2A1, CSNK2A2, CTDSPL2, CUL1, CWF19L1, CYB5R3, CYBA, CYP3A5, DAAM2, DDX24, DDX39B, DDX47, DEGS1, DENND3, DES, DHX9, DLG5, DNAJC16, DNTTIP1, DOCK2, DPYD, DST, DUOX2, DUSP6, ECPAS, EDEM3, EEF2, EHD2, EIF3H, EIF3I, EIF3L, ELOVL5, EMC2, ENC1, EPC1, ERBB3, ERG, EXOC4, EZR, FABP1, FBXO38, FCGR3A, FGD3, FGR, FKBP4, FLII, FN3K, FN3KRP, FNBP1, FNDC3B, FOLH1, FOXN3, FPR1, FRG1, FRMD6, G3BP2, GALNT2, GAR1, GBP3, GBP4, GGT5, GLTP, GMPPA, GNA11, GNA13, GNAI2, GNL3L, GUCY1B1, HAPLN3, HDAC1, HELZ, HNRNPL, HSP90AA1, IFIH1, IFIT1, IL10RA, IPO7, IQGAP1, IQGAP2, IREB2, IRS2, ISG20, ITCH, ITGA11, ITGAV, ITGAX, ITGB4, KANK2, KBTBD6, KBTBD7, KCTD20, KDM2A, KDM4B, KIF7, KLF3, KLHL11, KLHL27, L3MBTL3, LAMA3, LAPTM5, LARP4, LDOC1, LGALS4, LITAF, LMAN1, LMNA, LMNB1, LRRC42, LTN1, LYN, MACF1, MACROH2A1, MAGEF1, MAGT1, MAN1A1, MAP3K6, MAPK3, MARF1, MAU2, MCC, MCRS1, MED18, MGRN1, MID1IP1, MINK1, MKLN1, MMP11, MOB1A, MOB3A, MOCOS, MORF4L1, MSC, MSH3, MSH6, MTCH1, MTMR6, MTOR, MTX1, MX1, MX2, MYCBP, MYL6, MYLIP, MYO1C, MYO1D, MYO5A, NACC1, NAPA, NCAPH2, NCEH1, NCOA7, NCOR2, NDUFC2, NDUFS5, NF1, NFATC1, NNMT, NOL9, NOMO2, NRDC, NUCLEOLIN, NUP107, OGFR, P3H4, PAIP1, PATL1, PCMT1, PCYOX1, PDZK1IP1, PEA15, PIAS3, PIGR, PIGU, PITHD1, PLAA, PLEC, PLIN2, PLOD2, PLXNB2, PLXND1, PODN, POGLUT2, POGZ, POLR1C, POLR2A, POLR2C, PPM1D, PPP1CC, PPP1R21, PPP2R2A, PPP2R5D, PPP4C, PPP4R3B, PPP5C, PREX1, PRKDC, PRPF8, PRPS2, PRRC2C, PSMD8, PTBP1, PTBP3, PTK7, PTPN23, PTPRK, RAD50, RARS1, RBBP7, RBL2, RIOK1, RIOK3, RPL17, RPL18, RPL19, RPL23A, RPL3, RPL31, RPN2, RPS26, RPS29, RPS6KA3, RSAD2, S100A16, S100A8, SAMHD1, SCD, SCNN1B, SDS, SEC61A1, SEL1L, SH2D3C, SHKBP1, SIN3A, SMARCA5, SMC4, SNRK, SNRNP200, SP140L, SPCS2, SPTLC2, SRC, SSR4, ST3GAL2, STARD7, STAT2, STAT3, STAT6, STK24, STOM, STRIP1, SURF4, SVIL, SYNE2, SYNPO2, TENT2, TGFB3, THOC2, TIA1, TIPARP, TLR8, TMBIM6, TMEM161A, TMEM209, TNC, TNS1, TOMM70, TOP6BL, TP53, TPP2, TRABD, TRAM1, TRAPPC2B, TRIP10, TRPC4AP, TRRAP, TSPAN1, TTL, TTLL5, TUBA1B, TUBB4B, TULP4, TUT7, TXLNA, UBE3A, UBP1, UBR5, UBXN6, UGT2B17, UNC93B1, USP7, USP8, UTP20, VIM, VIRMA, VPS13C, VPS37A, VPS39, VPS41, VPS53, WAS, WDR18, WDR36, WNT5A, XRCC5, XYLT1, YES1, YTHDC1, ZAP70, ZBTB11, ZC2HC1A, ZMYM4, ZMYND11, ZNF12, ZNF264, ZNF394, ZNF598, ZNF697, ZNFX1, ZYX

Column: jciinsight-6-146356-s235.xlsx-CRC052Normal-Unnamed_6
Caption: Supplemental table 2
Genes (1033): A2M, AAAS, ABCF3, ABHD17C, ABHD3, ABHD4, ABI1, ACACB, ACAP2, ACLY, ACO1, ACOT11, ACOX3, ACSL5, ACTN4, ACTR10, ACTR2, ACY1, ADA2, ADAMDEC1, ADD1, ADI1, ADSS2, AEBP1, AGO2, AHCYL1, AHCYL2, AHNAK, AHNAK2, AHR, AHSA1, AKAP1, AKAP11, AKAP13, AKTIP, ALG12, ALG5, AMOT, AMOTL2, ANAPC2, ANK2, ANK3, ANO7, ANPEP, AOAH, AOC1, AP2S1, AP3D1, AP3M1, AP5Z1, APBB1IP, APOBEC3B, APOL2, APPL1, AQR, ARAP1, ARFGAP3, ARHGAP1, ARHGAP18, ARHGAP24, ARHGAP35, ARHGAP5, ARHGEF1, ARHGEF12, ARHGEF2, ARHGEF26, ARHGEF37, ARIH1, ARIH2, ARL14EP, ARL4A, ARPC3, ASAP1, ASAP2, ASB1, ASB3, ASH1L, ASPA, ASTN2, ATAD2, ATAD2B, ATG5, ATM, ATOH1, ATP1B1, ATP1B3, ATP2B4, ATP6V0D1, ATP6V1A, ATPAF1, AVL9, B3GNT3, B3GNT6, BAIAP2, BAIAP2L1, BAIAP2L2, BAK1, BAZ1B, BBS4, BBS9, BCAR3, BCAS2, BCKDHA, BICD2, BLTP1, BMP7, BMS1, BNIP3, BRAP, BRIX1, BSCL2, BTBD10, BUB1, BUB3, BZW1, BZW2, C11orf96, C15orf40, C1GALT1C1, C4A, C6orf132, C8orf76, CAB39, CACYBP, CADPS2, CAMTA2, CAPN1, CAPN5, CAPRIN1, CAPZA1, CASP7, CASZ1, CAVIN1, CCAR1, CCDC121, CCDC14, CCDC59, CCDC82, CCND2, CCNE1, CCNJL, CCPG1, CD53, CDC16, CDC27, CDC37, CDC37L1, CDC50A, CDCA7L, CDH1, CDS1, CEBPZ, CEP192, CEP85, CEP89, CEPT1, CERT1, CES3, CFLAR, CHD8, CHEK2, CHMP2A, CHN2, CHORDC1, CHPT1, CIZ1, CKAP4, CKB, CLASP1, CLCA1, CLCA4, CLCC1, CLCN2, CLPTM1, CLPTM1L, CLTC, CNNM4, CNOT1, CNOT4, COG1, COG2, COG5, COL6A3, COMMD8, COPA, COPB2, COPS2, COPS4, COX4I1, CPSF6, CPSF7, CPT1A, CPVL, CRAMP1, CRAT, CRKL, CRNKL1, CROT, CRTAC1, CRYBG1, CRYL1, CSE1L, CSNK1E, CSNK1G2, CSNK2A1, CTDSP1, CTDSPL2, CUEDC2, CUL1, CWF19L1, CYB561, CYB5R1, CYB5R3, CYBA, CYFIP1, CYP20A1, CYP3A5, CYP4F2, CYP51A1, CYRIB, CYTIP, DBF4B, DCAF13, DCLRE1A, DDX24, DDX39B, DDX47, DEGS1, DENND4C, DES, DGUOK, DHDDS, DHFR2, DHRS3, DHX29, DHX32, DHX58, DHX8, DIAPH1, DICER1, DLG1, DLG3, DLG5, DNAJC16, DNASE1L1, DNM2, DNMT1, DNTTIP1, DOCK1, DOCK2, DOCK5, DOCK7, DPP7, DPY19L1, DPY19L4, DPYD, DQX1, DSG2, DST, DUSP6, DYNC1H1, DYNC1I2, DYRK1A, ECI2, ECPAS, EDEM1, EDEM3, EEA1, EEF1AKMT2, EEF1G, EEF2, EHD2, EHMT1, EIF2A, EIF2AK1, EIF2AK2, EIF2D, EIF2S1, EIF3A, EIF3H, EIF3I, EIF3K, EIF3L, EIF4B, ELAC2, ELOVL1, ELOVL5, ELOVL6, EMC2, EMC3, ENC1, ENSA, ENTPD8, EP400, EPAS1, EPC1, EPS8L1, ERAP2, ERBB3, ERCC5, ERG, ESYT2, ETNK1, ETS2, EXOC4, EXOC6, EXOC6B, EXOSC1, EXT2, F8A1, FABP1, FAM120B, FAM168A, FAM168B, FAM177B, FAR2, FAT2, FAU, FBXO3, FBXO31, FBXO38, FBXO6, FBXW11, FCGBP, FDFT1, FDPS, FGA, FGR, FKBP4, FLII, FLT1, FMO5, FN3K, FNBP1, FNIP2, FNTA, FOLH1, FOXK1, FOXL1, FOXN3, FRG1, FRMD6, FTSJ1, FUT3, G3BP2, GABARAPL2, GALNT2, GALNT3, GALNT8, GAR1, GAREM1, GARRE1, GBA2, GBP1, GBP4, GCHFR, GGA2, GIPC1, GMPR, GNA11, GNA14, GNA15, GNAI1, GNL3L, GNPAT, GOLGB1, GPAT4, GPN2, GPRC5A, GPT, GRAP, GTF2A2, GTF2F1, GTF3C4, GUCY1A1, GUCY1B1, GUCY2C, GZF1, H3-3A, H6PD, HAPSTR1, HCFC1R1, HDAC1, HDAC2, HECTD2, HELZ, HEPACAM2, HERC3, HHAT, HHLA2, HINT1, HIVEP1, HLA-A, HLA-B, HMGCR, HNF4A, HNMT, HNRNPA1, HNRNPA3, HNRNPH1, HNRNPL, HNRNPUL2, HP1BP3, HPS3, HS2ST1, HSD17B4, HSP90B1, HSPA8, HSPB1, HYCC2, ICE2, IDH3G, IDO1, IFIH1, IFIT3, IFT122, IFT38, IFT52, IFT88, IL10RA, IL32, INTS1, IPMK, IPO7, IQGAP1, IQGAP2, IQGAP3, IREB2, IRF2, IRS2, ISG20, ITCH, ITGA11, ITGA6, ITM2A, ITM2C, ITPKC, ITPR1, ITPR3, ITSN2, IVNS1ABP, JAK1, JAK2, JPH2, KANK1, KANK2, KANSL3, KAT7, KBTBD6, KCNK5, KCTD20, KCTD3, KDELR3, KDM2A, KDM4B, KDM5C, KIF1B, KIF3B, KIFAP3, KLC1, KLC4, KLF3, KLF5, KLHDC3, KLHL11, KLHL15, KLHL20, KLHL24, KLHL26, KLHL27, KPNA6, KRT18, KTN1, L3MBTL3, LACTB, LAMA3, LAMB3, LAMC1, LARP4, LDOC1, LGALS4, LIG1, LITAF, LLGL2, LMAN1, LMNA, LMNB1, LPCAT2, LRRC42, LSM7, LTBP3, LTN1, LY9, LYN, LYPLAL1, MACF1, MAEA, MAGED2, MAGEF1, MAN1A1, MAN2B2, MAOA, MAP3K5, MAP3K6, MAPK3, MAPK6, MARF1, MARK2, MAST2, MAST3, MATCAP1, MATR3, MAU2, MBNL1, MCC, MCM2, MCM6, MCRS1, MED15, MED18, METTL9, MGME1, MGST1, MID1IP1, MIER1, MINK1, MLF2, MLH1, MLPH, MLXIP, MMP11, MMP12, MMP2, MOB1A, MOCOS, MORN1, MPC1, MRC1, MRPL15, MSH3, MSH6, MSN, MTA3, MTCH1, MTMR1, MTMR6, MTUS1, MTX1, MUC5B, MUL1, MX1, MYL12B, MYL6, MYO10, MYO18A, MYO1A, MYO1B, MYO1C, MYO1D, MYO7B, MYO9B, MYORG, MYRIP, NANS, NAPA, NASP, NBPF1, NCAPG2, NCAPH2, NCEH1, NCOA7, NCOR1, NDUFA12, NDUFB3, NDUFC2, NDUFS5, NECAP1, NECAP2, NEK4, NELFE, NEMF, NET1, NF1, NFE2L1, NFRKB, NIBAN1, NIPBL, NKG7, NLN, NNMT, NOL9, NRDC, NRDE2, NSA2, NSUN3, NT5DC1, NTPCR, NUCLEOLIN, NUDT12, NUDT6, NUP107, NUP42, NUP85, NUP98, OGFR, OPN3, ORC2, ORC5, OSBPL2, OSGIN2, OSTF1, OVOL1, P3H4, PACSIN2, PAICS, PAIP1, PANK3, PAQR4, PARP14, PARP15, PARP3, PARP4, PARP8, PATL1, PBK, PCMT1, PCYOX1, PDCD6, PDE5A, PDE6A, PDLIM3, PDZK1IP1, PEA15, PELP1, PEX5, PGM5, PHOX2B, PI4KA, PIAS3, PICK1, PIGK, PIGR, PIGT, PITHD1, PITPNA, PKD2, PLCG2, PLEC, PLEKHA2, PLEKHA6, PLK2, PLOD1, PLOD2, PLXNA3, PLXND1, PMF1, PMPCA, PODN, POGZ, POLE, POLK, POLR1A, POLR1C, POLR2B, POLR2C, PPL, PPM1D, PPP1CB, PPP1R21, PPP1R9B, PPP2R2A, PPP2R5C, PPP2R5E, PPP4C, PPP4R3B, PRC1, PRKAG2, PRKCD, PRKDC, PRMT1, PRPF18, PRPF31, PRPF40A, PRPF8, PRPS2, PRR12, PRR5L, PRRC2C, PRUNE2, PSEN1, PSMA5, PSMA7, PSMD6, PSMD8, PSME1, PSME4, PTGR3, PTK7, PTPA, PTPMT1, PTPN23, PTPRC, PTPRK, PYY, QSOX1, RAB1B, RAD17, RAD50, RALGAPA2, RALGPS1, RALGPS2, RAP1B, RAPGEF6, RARRES1, RARS1, RB1CC1, RBBP7, RBL2, RBMX, RCOR1, RENBP, RERE, RFX2, RHOBTB1, RHPN2, RIOK1, RIOK3, RMC1, RNASEH2B, RNF103, RNF111, RNF14, ROCK1, RPIA, RPL13, RPL15, RPL17, RPL19, RPL27, RPL3, RPL7A, RPN2, RPP21, RPS11, RPS17, RPS26, RPS29, RPS6KA5, RPTOR, RPUSD2, RRAGC, RRBP1, RRM1, RRN3, RSAD2, RSBN1, RSRP1, S100A10, S100A16, S100A8, SAMD4B, SAMD8, SAMD9, SATB1, SATB2, SBF2, SCCPDH, SCLT1, SCN7A, SCNN1A, SCNN1B, SCP2, SDS, SEC24A, SEC24D, SEC61A1, SEL1L, SEL1L3, SELENBP1, SELENOK, SEMA4B, SETD3, SF3A3, SF3B1, SF3B3, SF3B5, SF3B6, SGSH, SH2D3C, SH3BGRL2, SH3BP1, SIGLEC1, SIN3A, SLC17A5, SLC25A11, SLC25A3, SLC25A32, SLC26A3, SLC26A6, SLC28A2, SLC30A6, SLC30A7, SLC35C1, SLC35H1, SLC38A9, SLC44A2, SLC44A3, SLC44A4, SLC52A3, SLC5A7, SLC6A19, SLF2, SLMAP, SMARCA4, SMARCA5, SMARCB1, SMC5, SMG1, SMPDL3A, SNRK, SNRNP200, SNRNP40, SNRPD3, SNX18, SNX30, SNX4, SNX8, SORL1, SP100, SP140L, SPAG9, SPATC1L, SPCS1, SPCS2, SPECC1L, SPG11, SPOP, SPRYD3, SPTLC2, SREBF2, SRRD, SRSF10, SSR4, ST3GAL1, STAP2, STARD7, STAT2, STAT3, STAT6, STK17B, STK24, STK39, STOM, STRIP1, STYXL1, SUCO, SUGT1, SUN2, SUPT5H, SURF4, SVIL, SVOPL, SYNE2, SYNPO, SYNPO2, SYNRG, TAB1, TATDN1, TBC1D7, TBXAS1, TCF21, TDG, TDRD7, TENT2, TENT4A, TENT4B, TEP1, TFCP2L1, TFIP11, TGFB3, TGS1, THOC2, TIMM13, TLR2, TLR3, TM4SF1, TMBIM6, TMEM141, TMEM161A, TMEM181, TMEM209, TMEM69, TMX2, TNC, TNFSF10, TNS1, TNS2, TNXB, TOMM70, TONSL, TOP3B, TOP6BL, TP53, TPD52L1, TPP2, TPPP3, TPSB2, TRABD, TRAM1, TRANK1, TRAPPC1, TRAPPC2B, TRIM24, TRIM25, TRIM27, TRIM33, TRIM34, TRIOBP, TRPC4AP, TRPM4, TRRAP, TSC2, TSEN34, TSLIG3B, TSPAN1, TSPAN8, TST, TTC17, TTI2, TTL, TUBA1C, TUBB4B, TUBB6, TUBGCP2, TULP4, TUSC3, TUT4, TUT7, TXLNA, TXNDC16, TYMS, U2AF2, UBA7, UBE2N, UBE3A, UBR2, UBR4, UBR5, UBR7, UBXN6, UEVLD, UGT2B17, UNC119, UNC119B, UNC13D, UPF2, USP19, USP32, USP34, USP4, USP48, USP7, USP8, UTP20, VAC14, VAMP7, VIM, VIP, VPS13C, VPS26A, VPS37A, VPS37B, VPS39, VPS41, VPS53, VWA8, WAS, WASF2, WASHC4, WBP2, WDFY4, WDR1, WDR11, WDR18, WDR24, WDR3, WDR33, WDR35, WDR36, WDR6, XDH, XIAP, XPO1, XRCC5, XRN1, YES1, YME1L1, YTHDC1, YTHDF2, ZBED6, ZBTB11, ZBTB38, ZBTB45, ZC2HC1A, ZC3H12A, ZEB2, ZER1, ZFYVE16, ZMYM1, ZMYM2, ZMYM4, ZMYND11, ZNF106, ZNF12, ZNF138, ZNF195, ZNF24, ZNF254, ZNF264, ZNF32, ZNF486, ZNF506, ZNF518A, ZNF598, ZNF675, ZNF681, ZNF684, ZNF697, ZNF708, ZNF724, ZNF91, ZNF92, ZNFX1

Column: jciinsight-6-146356-s235.xlsx-CRC052Tumor-Unnamed_6
Caption: Supplemental table 2
Genes (533): A1BG, A2M, AATF, ABI1, ACAP2, ACLY, ACOX3, ACSL5, ACTR10, ADA2, ADD1, AHCYL1, AHCYL2, AKAP1, ALG12, ALG5, AMOT, AMOTL2, ANK2, ANK3, ANO9, AP2S1, AP3D1, AP5Z1, APBB1IP, APPL1, ARAP1, ARHGAP1, ARHGAP18, ARHGAP24, ARHGAP5, ARHGEF1, ARHGEF2, ARIH1, ARL4A, ARL4C, ARPC3, ARSL, ASAP1, ASCL2, ASH1L, ASPA, ASTN2, ATAD1, ATAD2, ATAD2B, ATG5, ATM, ATP1B1, ATP1B2, ATP1B3, ATP5PB, ATP6V0D1, ATP6V1A, ATXN2L, AVL9, AZIN1, B3GNT6, BAIAP2, BAIAP2L2, BAK1, BBS4, BBS9, BCAS2, BLTP1, BRAP, BRIX1, BTN3A3, BZW1, CAB39, CACTIN, CACYBP, CAPRIN1, CASZ1, CAVIN1, CCDC59, CCND2, CCNE2, CCNJL, CDC27, CDC37, CDK5RAP1, CDS1, CEBPZ, CELF1, CEP89, CEPT1, CERT1, CES3, CFLAR, CHEK2, CIZ1, CLCA1, CLPTM1, CNOT1, COG1, COL12A1, COL6A3, COMT, COPB2, COX7A2, CPAP, CPLANE1, CPSF7, CRAMP1, CRKL, CRYBG1, CSE1L, CSNK2A1, CTDSP1, CTDSPL2, CUL1, CYBA, CYP20A1, CYP4F3, CYTIP, DBF4B, DDX24, DDX47, DENND3, DES, DGUOK, DHDDS, DHFR2, DHX8, DHX9, DICER1, DLG3, DLG5, DNAJC10, DNASE1L1, DNM2, DNTTIP1, DOCK1, DOCK2, DOCK4, DOCK7, DPAGT1, DPY19L1, DPY19L4, DPYD, DST, DUOX2, DUSP6, EDEM1, EEA1, EEF1AKMT2, EEF1G, EEF2, EHD2, EIF2D, EIF3H, EIF3I, EIF3K, ELAC2, ELOVL1, EP300, EPAS1, EPS8L1, ERBB3, ESYT2, ETNK1, ETS2, EXOC4, EZR, F13A1, FABP1, FAR2, FAT2, FAU, FBXL3, FBXO31, FBXW11, FCSK, FDFT1, FGR, FKBP4, FLII, FN3K, FNBP1, FNIP2, FOXN3, FRMD6, FTSJ1, FUT2, GABARAPL2, GALK2, GAR1, GARRE1, GNA11, GNA15, GPD2, GPR39, GPS1, GRAP2, GUCY1B1, GZF1, H3-3A, H6PD, HAPSTR1, HDAC1, HDAC2, HELZ, HEPACAM2, HERC4, HHAT, HIPK3, HLA-A, HMGCR, HNRNPA1, HNRNPF, HNRNPL, HNRNPU, HPS3, HS2ST1, HSDL1, HSP90AA1, HSP90B1, ICE2, IDO1, IFIT3, IFT122, IL10RA, IL32, INTS14, IQGAP2, IREB2, IRS2, ITGAV, ITGB4, ITM2C, ITPKC, ITPR1, JAK2, JPH2, KANK1, KANK2, KCTD20, KDELR3, KDM2A, KDM5C, KIF3B, KLC4, KLF5, KLHDC3, KLHL24, LAMB3, LAPTM5, LARP4, LATS1, LEFTY1, LITAF, LMNA, LSM7, MAGED2, MAOA, MAPK3, MATR3, MAU2, MBOAT2, MCF2L, MCM6, MGST1, MLF2, MLPH, MMP11, MMP24, MOB3A, MPC1, MTCH1, MTCL2, MTMR1, MTREX, MUC5B, MYL12B, MYLIP, MYO10, MYO1B, MYO1C, MYO1D, NAPA, NCOA7, NDUFC2, NDUFS5, NECAP2, NEMF, NET1, NEU3, NF1, NFE2L1, NFE2L3, NFRKB, NNMT, NOB1, NOL9, NRDC, NT5DC1, NTPCR, NUDT6, OGFR, OPN3, ORC2, ORC5, OSBPL2, OSTF1, P4HB, PACSIN2, PAFAH1B2, PAIP1, PAK4, PARP12, PATL1, PBK, PCYOX1, PDCD6, PDZK1IP1, PET100, PEX5, PGM5, PI4KA, PIAS3, PIGT, PIGV, PITPNB, PKD2, PLCG2, PLEC, PLEKHA2, PLEKHG4, PLOD1, PLOD2, PLXNA3, PLXNB2, PMPCA, POGZ, POLK, POLR1C, POLR2A, POLR2B, POLR2C, PPP1CC, PPP1R21, PPP1R9B, PPP2R2A, PPP2R5C, PPP5C, PRKDC, PRPF19, PRPF6, PRPF8, PRPS2, PRRC2C, PSMA5, PSMD6, PSMD8, PSME1, PTBP3, PTK7, PTPRC, PUM2, RAD21, RAD50, RALGAPA2, RARS1, RB1CC1, RBL2, RBMX, RETREG1, RHOBTB1, RIOK1, RNASEH2B, RNF103, RNF14, RPL13, RPL15, RPL17, RPL19, RPL3, RPL37, RPL7A, RPN2, RPS11, RPS17, RPS2, RPS26, RPS29, RRBP1, RRM1, RRN3, RSBN1, RTL5, S100A16, S100A8, SAMD4B, SATB1, SAV1, SBF2, SCAP, SCNN1A, SCNN1B, SEC23A, SEC61A1, SEL1L, SEL1L3, SELENON, SESN1, SETX, SF3B3, SF3B5, SIN3A, SIN3B, SLC17A5, SLC23A2, SLC25A32, SLC26A6, SLC28A2, SLC35A5, SLC44A3, SLC6A19, SMARCA5, SMC6, SMG1, SNRNP200, SNRNP40, SNX19, SNX4, SNX8, SP140L, SPATC1L, SPCS2, SPG11, SPOP, SPTLC1, SREBF2, SRPRB, SRRD, SSR4, ST3GAL2, STARD7, STAT2, STAT3, STAT6, STOM, STRIP1, SUCO, SUN2, SURF4, SYNCRIP, SYNE2, SYNPO2, SYNRG, TDG, TENT4A, TFIP11, TGFB3, TGS1, TIPARP, TM9SF3, TM9SF4, TMBIM6, TNS1, TNS2, TOB1, TP53, TPD52L1, TRABD, TRADD, TRAM1, TRAPPC1, TRAPPC2B, TRIM25, TRIM27, TRIM33, TRPC4AP, TRRAP, TSC2, TSG101, TSPAN1, TTL, TUBA1A, TUBB3, TUBB4B, TUT4, TXLNA, TYMS, UBE3A, UBR2, UBR5, UBXN6, UGCG, UGGT1, UGGT2, UNC119B, UNC13D, USP48, USP7, USP8, UTP20, VAC14, VIM, VPS26A, VPS37A, VPS39, VPS41, VWA8, WAS, WASF2, WBP2, WDFY4, WDR1, WDR18, WDR24, WDR36, WDR6, XDH, XPO1, XPO4, XRCC5, XRN1, YME1L1, YTHDC1, ZC3H12A, ZEB2, ZMIZ2, ZMYM1, ZMYM2, ZMYND11, ZNF12, ZNF32, ZNF326, ZNF681, ZNF724, ZSCAN25

Column: jciinsight-6-146356-s235.xlsx-CRC054Normal-Unnamed_6
Caption: Supplemental table 2
Genes (548): AAAS, ABHD17C, ACAP2, ACLY, ACO1, ACSL5, ACTR10, ACY1, ADA2, ADI1, AHCYL2, AHSA1, AKAP1, AKAP11, AKAP13, AKTIP, ALG5, AMOT, ANK3, AOC1, AP2S1, AP3D1, AP5Z1, APBB1IP, AQR, ARAP1, ARHGAP1, ARHGAP18, ARHGAP35, ARHGAP5, ARHGEF1, ARHGEF12, ARHGEF2, ARIH1, ARL14EP, ARL4A, ARPC3, ASAP1, ASAP2, ASH1L, ASPA, ASTN2, ATAD2, ATG5, ATOH1, ATP1B1, ATP1B3, ATP2B4, ATP6V0D1, ATP6V1A, ATPAF1, AZIN1, B3GNT6, BAIAP2, BAIAP2L2, BAK1, BAZ1B, BBS4, BBS9, BCAR3, BEST4, BICD2, BMP7, BMS1, BRAP, BRIX1, BTBD10, BUB3, C11orf96, C4A, CAB39, CACYBP, CADPS2, CAMTA2, CAND1, CAPN1, CAPN5, CASZ1, CCDC121, CCDC59, CCND2, CCND3, CCNE1, CCNE2, CD53, CDC16, CDCA7L, CDH1, CEBPZ, CELF1, CEP192, CEP85, CEP85L, CEP89, CERT1, CES3, CFLAR, CHEK2, CHORDC1, CHPT1, CIZ1, CKAP4, CKB, CLCA1, CLPTM1, CNOT1, COG1, COL12A1, COMT, COPA, COPB2, COPS4, COX4I1, CPSF7, CPT1A, CRAMP1, CRK, CRNKL1, CRYL1, CSNK2A1, CTDSP1, CTDSPL2, CUEDC2, CUL1, CXorf38, CYB561, CYB5R1, CYBA, CYP20A1, CYP51A1, DDX24, DDX39B, DDX47, DES, DHFR2, DHX29, DHX9, DIAPH1, DLG3, DLG5, DNM2, DNTTIP1, DOCK1, DOCK2, DPT, DPY19L4, DSP, DST, DUSP6, DYNC1H1, DYNC1I2, DYRK2, EEA1, EEF1AKMT2, EEF1G, EEF2, EHD2, EIF2AK2, EIF3L, ELAC2, ELOVL5, EMC3, EPAS1, EPC1, EPPK1, EPS8L1, ERBB3, ERCC5, ERG, ESYT2, EXOC4, EXT2, F13A1, F8A1, FABP1, FAM168A, FAM168B, FBXO38, FBXO6, FDFT1, FER1L6, FKBP4, FLII, FLT1, FN3K, FNBP1, FNIP2, FOXK1, FOXL1, FOXN3, FRMD6, FUT2, GABARAPL2, GALNT3, GAR1, GBP3, GBP4, GNA11, GNA14, GNAI2, GNAI3, GNL3L, GNPAT, GPAT3, GPR39, GPRC5A, GRAP, GTF3C4, GZF1, H3-3A, H6PD, HDAC1, HHLA2, HLA-B, HNRNPL, HNRNPUL2, HPS3, HS2ST1, HSDL1, HSP90B1, HSPB1, ICE2, IDH3G, IFIH1, IFIT3, IFT122, IFT70A, IFT88, IL10RA, IPMK, IPO7, IQGAP1, IQGAP2, IREB2, ISG20, ITGB4, ITM2A, ITM2C, ITPKC, ITPR1, ITPR3, JAK2, KANK2, KAT7, KBTBD6, KCNJ5, KCTD3, KDM2A, KDM5C, KIF3B, KLC4, KLHL11, KLHL24, KLHL27, KRT18, LAMA3, LAMC1, LARP4, LATS1, LLGL2, LMNA, LRIG3, LRRC42, LSM7, LY9, MAGED2, MAGT1, MAP3K6, MAPK3, MARK2, MAST3, MATCAP1, MAU2, MBLAC2, MBNL1, MCC, MED15, MID1IP1, MIER1, MLH1, MLPH, MMP2, MPC1, MPRIP, MROH1, MSH3, MT-CO3, MTA3, MTMR6, MTX1, MUC5B, MYH9, MYL6, MYLIP, MYO10, MYO1A, MYO1C, MYO1D, MYO5B, MYO9B, NAPA, NCAPH2, NCOA7, NDUFB6, NDUFC2, NDUFS5, NEFM, NF1, NFE2L1, NIBAN1, NNMT, NOL9, NRDC, NRDE2, NUDT12, OGFR, ORC2, OSGIN2, PACSIN2, PAFAH1B2, PAIP1, PANK3, PAQR8, PARP12, PARP3, PARP8, PATL1, PBK, PC, PCYOX1, PDCD6, PDE5A, PDE6A, PEA15, PELP1, PEX5, PFAS, PGM5, PHOX2B, PIAS3, PICK1, PIGT, PIGU, PITPNA, PKD2, PLCG2, PLEC, PLEKHA2, PLK2, PLOD1, PLXNB2, PLXND1, PMPCA, PNP, PODN, POLE, POLR2B, PPP1CB, PPP2R5C, PPP2R5E, PPP4C, PRKDC, PRPF8, PRPS2, PRRC2C, PSEN1, PSMD6, PSMD8, PSME1, PTBP1, PTK7, PTPA, PTPMT1, PTPN23, RAD50, RAPGEF6, RARS1, RB1CC1, RBL2, RBMX, RENBP, RFX2, RHPN2, RIOK1, RIOK3, RNASEH2B, RNASEH2C, ROCK1, RPL15, RPL19, RPL27, RPL3, RPL7A, RPN2, RPP21, RPRD2, RPS26, RPS29, RPTOR, RPUSD2, RRN3, S100A16, S100A8, SAMD4B, SAMD9, SATB1, SBF2, SCN7A, SCNN1A, SCNN1B, SCP2, SDS, SEC61A1, SF3A3, SF3B1, SF3B5, SF3B6, SH2D3C, SH3BGRL2, SH3BP1, SIGLEC1, SIN3A, SIPA1L1, SLC23A2, SLC25A11, SLC25A3, SLC26A3, SLC26A6, SLC30A6, SLC52A3, SLC5A7, SMARCB1, SMPDL3A, SNRNP200, SNRNP40, SNX30, SNX8, SP140L, SPAG9, SPATC1L, SPCS2, SPG11, SREBF2, SSR4, ST3GAL1, STAT3, STAT6, STK17B, STK24, STOM, STOML2, STYXL1, SUCO, SURF4, SYNE2, SYNPO, SYNPO2, TBXAS1, TCF21, TDG, TDRD7, TENT2, TEP1, TES, TFIP11, TGFB3, TGS1, THOC2, TMBIM6, TMEM181, TNFAIP2, TNS1, TNS2, TOMM5, TOMM70, TOP6BL, TP53, TPP2, TRABD, TRAM1, TRANK1, TRAPPC1, TRAPPC2, TRIM33, TRPM4, TRRAP, TSPAN1, TSPAN8, TUBA1C, TUBB4B, TUBB6, TUBGCP2, TUSC3, TUT7, TXNDC16, U2AF2, UBE3A, UBP1, UBR2, UBR4, UBR7, UBXN6, UNC119, UNC119B, USP34, USP48, USP7, USP8, UTP20, VAC14, VIM, VIP, VPS13C, VPS26A, VPS37A, VPS37B, VPS39, VPS41, VWA8, WASF2, WBP2, WDR18, WDR6, XDH, XRCC5, YES1, YME1L1, YTHDC1, YTHDF2, ZBTB38, ZC2HC1A, ZEB2, ZER1, ZMIZ2, ZMYM1, ZMYM2, ZMYND11, ZNF12, ZNF138, ZNF254, ZNF32, ZNF506, ZNF598, ZNF680, ZNF697, ZNF724, ZNF91, ZNFX1

Column: jciinsight-6-146356-s235.xlsx-CRC054Tumor-Unnamed_6
Caption: Supplemental table 2
Genes (1374): AAAS, AAK1, AATF, ABCC3, ABCC4, ABCF3, ABHD16A, ABHD17C, ABHD3, ABI1, ABLIM2, ABR, ACACA, ACACB, ACAP2, ACLY, ACO1, ACOX3, ACSL5, ACTR10, ACTR1A, ACTR8, ACY1, ADA2, ADAM10, ADD1, ADI1, ADM, ADNP, ADSS2, AHCTF1, AHCYL1, AHCYL2, AHI1, AHNAK, AHSA1, AIRIM, AKAP1, AKAP11, AKR1C3, AKTIP, ALG10, ALG12, ALG14, ALG5, ALG9, ALKBH6, ALMS1, ALOX12, AMD1, AMOT, AMOTL2, AMPD2, AMZ2, ANAPC2, ANK3, ANKEF1, ANKRD10, ANKRD22, ANKRD28, ANO2, ANO9, AOC1, AP1G1, AP2S1, AP3D1, AP3M1, AP3M2, AP5Z1, APBB1IP, API5, APOB, APOBEC3D, APOC3, APOE, APOL2, AQR, ARAP1, ARFGAP3, ARHGAP1, ARHGAP18, ARHGAP24, ARHGAP29, ARHGAP35, ARHGAP5, ARHGEF1, ARHGEF11, ARHGEF12, ARHGEF18, ARID2, ARIH1, ARL4A, ARL6IP1, ARMC1, ARMC9, ARPC3, ASAP1, ASAP2, ASB3, ASCC3, ASCL2, ASH1L, ASPM, ASTN2, ATAD2, ATAD2B, ATG5, ATM, ATOH1, ATP1A1, ATP1B1, ATP1B2, ATP1B3, ATP5PB, ATP6V0D1, ATP6V1A, ATP6V1B2, ATP9A, ATR, ATXN2L, AVL9, AXIN1, AZIN1, B3GNT2, B3GNT6, BACE2, BAG3, BAIAP2, BAIAP2L1, BAIAP2L2, BAK1, BAZ1B, BBS4, BBS9, BCAR3, BCAS2, BICD2, BLTP1, BLTP2, BMS1, BNIP3, BRAP, BRD7, BRIX1, BRWD1, BSDC1, BTBD10, BTBD3, BTN3A3, BUB1, BUB3, BZW2, C10orf88, C11orf96, C15orf40, C1D, C2CD5, C4A, CAB39, CACYBP, CALML4, CALU, CAND1, CAPN1, CAPN2, CAPN5, CAPN8, CAPRIN1, CARM1, CASP7, CASZ1, CAVIN1, CCDC14, CCDC59, CCDC82, CCND2, CCND3, CCNE1, CD2BP2, CD38, CD52, CD53, CD55, CD9, CDC16, CDC23, CDC37, CDC42BPB, CDC50A, CDCA7L, CDK5RAP1, CDK5RAP3, CDON, CDV3, CEBPZ, CELF1, CENPF, CEP135, CEP15, CEP85, CEP89, CEPT1, CERT1, CFLAR, CFTR, CHCHD6, CHD8, CHEK2, CHKA, CHMP2A, CHMP7, CHN2, CHST5, CIZ1, CLASP1, CLCA1, CLCC1, CLCN2, CLEC16A, CLOCK, CLP1, CLPB, CLPTM1, CLPTM1L, CLTC, CLUH, CNDP2, CNOT1, COG1, COL12A1, COL14A1, COL6A3, COMT, COPA, COPB2, COPS2, COPS4, COPS5, COX11, COX4I1, CPAP, CPSF1, CPSF7, CPT1A, CPVL, CRAMP1, CRAT, CREBBP, CRNKL1, CRY2, CRYBG1, CRYL1, CSE1L, CSF2RB, CSNK1A1, CSNK1E, CSNK1G2, CSNK2A1, CSTF3, CTDSP1, CTDSPL2, CUL1, CWF19L1, CXorf38, CYB561, CYB5R1, CYB5R3, CYBA, CYFIP1, CYP20A1, CYP2S1, CYP3A4, CYP4F2, CYP4V2, CYP51A1, DCAF13, DCLRE1A, DDB1, DDOST, DDX1, DDX21, DDX24, DDX39B, DDX47, DDX50, DEFA1, DEGS1, DENND1B, DENND3, DHDDS, DHFR2, DHX29, DHX36, DHX8, DHX9, DIAPH1, DICER1, DIS3, DLG1, DLG3, DLG5, DLGAP5, DMXL1, DNAAF5, DNAJC10, DNASE1L1, DNM2, DNMT1, DNTTIP1, DOCK1, DOCK2, DOCK4, DOCK5, DOCK6, DOCK8, DPP7, DPT, DPY19L1, DPY19L4, DPYD, DSG2, DST, DUOX2, DUSP6, DYNC1H1, DYNLL1, EARS2, EBNA1BP2, EBPL, ECI2, ECPAS, EDC4, EDEM3, EEA1, EEF1AKMT2, EEF2, EGLN3, EHD1, EHD2, EHMT2, EIF2A, EIF2AK1, EIF2AK2, EIF2S1, EIF2S3, EIF3A, EIF3D, EIF3H, EIF3I, EIF3K, EIF3L, ELAC2, ELAPOR1, ELMOD2, ELOVL1, ELOVL5, ELOVL7, EMC1, EMC2, EMC3, ENAH, ENC1, ENSA, ENTPD8, EP400, EPAS1, EPB41, EPG5, EPPK1, EPS8L2, ERBB3, ERCC5, ERLIN2, ERP44, ESYT2, ETNK1, ETS2, EWSR1, EXOC2, EXOC4, EXOC6, EXOC6B, EXOSC1, EXT2, EZR, F8A1, FABP1, FADS2, FAM114A1, FAM120B, FAM135A, FAM168A, FAM168B, FAM193B, FANCB, FAR2, FARP2, FAT1, FAT2, FAU, FBXO30, FBXO31, FBXO38, FBXO6, FBXW11, FDFT1, FDPS, FGA, FGD3, FGGY, FKBP4, FLII, FLNB, FLT1, FN3K, FN3KRP, FNBP1, FNIP2, FOXL1, FOXM1, FOXN3, FOXP4, FRMD6, FSBP, FSCN1, FTSJ1, FUT2, FUT3, G3BP2, GABARAPL2, GABRP, GALK1, GALK2, GALNT2, GALNT3, GAR1, GBA2, GBGT1, GBP2, GBP3, GBP4, GDA, GEMIN4, GEMIN5, GET4, GFPT1, GGA2, GGH, GGT5, GHITM, GIPC1, GLTP, GMPPA, GMPR, GNA11, GNA15, GNAI2, GNAI3, GNL2, GNL3L, GNPAT, GOLGB1, GPALPP1, GPD2, GPHRA, GPN2, GPR39, GPRC5A, GPS1, GPT, GRAMD1B, GRAP, GRAP2, GRB2, GRK2, GSPT1, GTF2A2, GTF2E2, GTF3C4, GUCY1B1, GZF1, H3-3A, HAPLN3, HCFC1R1, HDAC1, HDAC2, HDAC3, HDAC6, HEATR6, HECTD2, HELZ, HGD, HHLA2, HIPK3, HIVEP1, HLA-A, HLA-DPB1, HLTF, HMGCR, HMOX2, HNF4A, HNMT, HNRNPA1, HNRNPF, HNRNPH1, HNRNPL, HNRNPR, HNRNPUL2, HOMEZ, HP1BP3, HPS3, HS2ST1, HS3ST3B1, HSD17B2, HSD17B4, HSDL1, HSP90AA1, HSP90B1, HSPA4, HSPA8, HSPB1, HSPH1, HUWE1, HYCC2, IARS1, IDO1, IFIH1, IFIT3, IFT122, IFT140, IFT88, IGF1R, IKBKE, IL10RA, IL32, IL33, INPP5B, INTS1, INTS10, INTS11, INTS14, INTS9, IPMK, IPO7, IQGAP1, IQGAP2, IQGAP3, IREB2, IRS2, ISG20, ITFG1, ITGA11, ITGA3, ITGA6, ITGAV, ITGB4, ITGB6, ITM2C, ITPKC, ITPR1, ITPR2, ITPR3, IVNS1ABP, JAK1, JAK2, KANK1, KANK2, KAT7, KBTBD7, KCNJ5, KCNK5, KCNQ1, KCTD12, KCTD20, KCTD3, KDELR2, KDELR3, KDM1B, KDM2A, KDM4B, KDM5C, KIAA0513, KIAA1549, KIF13B, KIF1B, KIF3B, KIF5B, KIFAP3, KLC1, KLC4, KLF3, KLF5, KLHDC3, KLHL11, KLHL20, KLHL23, KLHL24, KLHL26, KLHL27, KLHL29, KLHL35, KLHL6, KLK8, KPNA6, KRT18, L3MBTL3, LACC1, LAIR2, LAMA3, LAMB3, LAMC1, LANCL3, LAPTM5, LARP4, LCLAT1, LCN2, LEFTY1, LGALS4, LGR6, LINS1, LIPH, LITAF, LLGL2, LMAN1, LMNA, LMNB1, LONP1, LRPPRC, LRRC42, LRRC8A, LRRC8E, LSM7, LTN1, LTV1, LYN, LYPLAL1, MACF1, MAEA, MAGED2, MAGEF1, MAGT1, MAK16, MAN1A1, MANEA, MAP3K20, MAP3K6, MAPK1, MAPKBP1, MARK2, MAST3, MAT2A, MATCAP1, MATR3, MAU2, MBNL1, MBOAT2, MCF2L, MCM2, MCM6, MCM7, MED13L, MED18, MET, METTL14, METTL3, MFAP1, MGAM2, MGME1, MGRN1, MGST1, MID1, MID1IP1, MIER1, MINK1, MIOS, MIS12, MITD1, MKI67, MKLN1, MLH1, MLPH, MLXIP, MLYCD, MMP1, MMP11, MMP2, MMP7, MOB1A, MOB3A, MOB3C, MOCOS, MON2, MPC1, MPP1, MPRIP, MROH1, MROH6, MRPL43, MRPL49, MRPS27, MRPS30, MRPS33, MSC, MSH3, MSI2, MSN, MST1R, MTA3, MTCH1, MTCL2, MTMR1, MTMR6, MTNAP1, MTOR, MTREX, MTX1, MUC5B, MX1, MX2, MYCBP, MYCBP2, MYH9, MYL12B, MYL6, MYLIP, MYO10, MYO1A, MYO1C, MYO1D, MYO1E, MYO5C, MYO6, MYO9B, MYRIP, NAA15, NAPA, NAPB, NAV2, NBAS, NBPF1, NBPF26, NCAPD2, NCAPD3, NCEH1, NCK1, NCOA7, NDUFA12, NDUFB6, NDUFC2, NDUFS5, NECAP1, NEK3, NEK4, NEK6, NELFE, NEMF, NET1, NF1, NFAT5, NFATC1, NFE2L1, NFRKB, NFYB, NIPSNAP1, NKG7, NLN, NNMT, NOB1, NOC3L, NOC4L, NOL9, NOMO2, NOP16, NOS2, NOSTRIN, NR2F6, NRDC, NSA2, NSMCE1, NSUN3, NSUN4, NT5DC1, NTPCR, NUCLEOLIN, NUDT12, NUDT22, NUDT6, NUFIP2, NUP107, NUP153, NUP205, NUP85, NUP98, OGFR, OPA1, OPHN1, OPLAH, ORC1, ORC2, ORC5, OSBPL2, OSBPL8, OSGIN2, OSTF1, OVOL1, P4HB, PACSIN2, PAFAH1B2, PAFAH1B3, PAIP1, PAK4, PANK3, PAQR7, PARN, PARP12, PARP14, PARP3, PARP4, PARP8, PATL1, PBK, PC, PCBD1, PCED1B, PCF11, PCM1, PCMT1, PCNX1, PCYOX1, PDCD6, PDE5A, PDGFRB, PDK2, PDRG1, PDZK1IP1, PEA15, PER3, PET100, PEX5, PFAS, PGM5, PHIP, PHLDA1, PI4KA, PIAS3, PICK1, PIGK, PIGT, PIGU, PIGW, PIK3CD, PIP4K2B, PIP5K1B, PITHD1, PITPNB, PKD2, PLCG2, PLCH1, PLEC, PLEKHA2, PLEKHG4, PLIN2, PLK2, PLOD1, PLOD2, PLXNA1, PLXNA3, PLXNB2, PMPCA, PNISR, PNP, PODN, POLE, POLK, POLR1A, POLR1C, POLR2A, POLR2B, POLR2C, POLR3C, PPARA, PPARD, PPHLN1, PPL, PPM1D, PPP1CB, PPP1R21, PPP1R36, PPP1R9B, PPP2CB, PPP2R2A, PPP2R5C, PPP4C, PPP4R3A, PPP4R3B, PPP5C, PPTC7, PRC1, PREX1, PRKCD, PRKDC, PRMT1, PRPF19, PRPF31, PRPF39, PRPF40A, PRPF8, PRPS2, PRR12, PRR14L, PRR15L, PRRC2C, PRUNE2, PSAP, PSEN1, PSMA5, PSMD6, PSMD8, PSME1, PSME2, PSME4, PTBP3, PTK2, PTK7, PTPA, PTPN13, PTPN23, PTPN7, PTPRC, PTPRK, PYCR2, QSOX1, QTGAL, R3HDM4, RAB1B, RAB2B, RABGGTB, RAD18, RAD50, RALGAPA2, RALGAPB, RALGPS1, RAN, RAP1B, RAPGEF5, RAPGEF6, RARS1, RASGEF1B, RASSF1, RAVER1, RBBP4, RBBP7, RBL2, RBM14, RBMX, RCE1, RCN1, RCOR1, REV3L, RFTN1, RGS9, RHOBTB1, RHOBTB3, RHPN2, RIOK1, RIOK3, RMC1, RNASEH2B, RNASEH2C, RNASET2, RNF103, RNF14, ROCK1, RPIA, RPL13, RPL13A, RPL15, RPL17, RPL18A, RPL22L1, RPL24, RPL26, RPL27, RPL3, RPL34, RPL36A, RPL37, RPL5, RPL7, RPL7A, RPL8, RPN2, RPP21, RPS11, RPS15, RPS26, RPS29, RPS4X, RPS6KA5, RPTOR, RRBP1, RRM1, RRN3, RRS1, RSBN1, RSRP1, RTL5, RWDD3, S100A16, S100A8, SAMD4B, SAMD8, SAMD9, SAMHD1, SATB1, SATB2, SAV1, SBF1, SBF2, SCAP, SCCPDH, SCD, SCNN1A, SCNN1B, SCP2, SDS, SEC14L1, SEC16A, SEC23B, SEC24D, SEC61A1, SEL1L3, SERBP1, SERINC2, SERINC3, SESN1, SET, SETX, SF3A3, SF3B3, SF3B5, SF3B6, SFMBT2, SGK3, SGPL1, SH2D3C, SH3BP1, SHC1, SHMT1, SHQ1, SIGLEC1, SIN3A, SIN3B, SIPA1L1, SKA2, SKIC3, SLC12A2, SLC23A2, SLC25A11, SLC25A3, SLC25A32, SLC26A6, SLC2A9, SLC30A6, SLC30A7, SLC35A5, SLC35C1, SLC35H1, SLC38A12, SLC38A2, SLC38A6, SLC44A3, SLC4A11, SLC7A11, SMARCA2, SMARCA5, SMARCAD1, SMARCB1, SMARCE1, SMC4, SMC5, SMC6, SMG1, SMPD4, SMPDL3A, SMPDL3B, SNRK, SNRNP200, SNRNP40, SNRPA, SNRPD3, SNW1, SNX1, SNX18, SNX19, SNX4, SNX8, SP1, SP140L, SPAG1, SPATA13, SPATC1L, SPCS1, SPCS2, SPEN, SPG11, SPG21, SPNS3, SPON1, SPOP, SPP1, SPRED1, SPRED2, SPRYD3, SPTBN1, SPTBN2, SPTLC1, SREBF2, SRP68, SRRD, SSR4, ST14, ST3GAL1, STAB1, STARD7, STAT1, STAT2, STAT3, STAT6, STK24, STK39, STOM, STOML2, STRBP, STRIP1, STRIP2, STXBP5, SUCO, SUN2, SUPT16H, SUPT5H, SURF4, SUV39H2, SVIL, SYK, SYNCRIP, SYNE2, SYNPO2, SYNRG, TAB1, TAF5, TAF5L, TATDN1, TBC1D7, TBCB, TBK1, TBKBP1, TBP, TBX20, TBX3, TBXAS1, TCAF1, TCAIM, TDG, TDRD7, TENT2, TENT4B, TEP1, TES, TFIP11, TGFB3, TGS1, THADA, THAP2, THOC2, TIA1, TIAL1, TIMMDC1, TIPARP, TKT, TLR5, TM4SF1, TM9SF3, TMBIM1, TMBIM4, TMBIM6, TMC6, TMED2, TMEM141, TMEM147, TMEM164, TMEM175, TMEM181, TMEM184B, TMEM209, TMEM33, TMEM69, TMEM70, TMEM87A, TMLHE, TNC, TNFAIP2, TNFSF10, TNS2, TOB1, TOMM70, TOP3B, TOP6BL, TOR3A, TP53, TPD52, TPD52L1, TPD52L2, TRABD, TRADD, TRAM1, TRANK1, TRAPPC1, TRAPPC2, TRAPPC9, TRIM24, TRIM25, TRIM27, TRIM29, TRIM33, TRIP10, TRNAU1AP, TRPC4AP, TRRAP, TSEN34, TSG101, TSLIG1, TSPAN1, TSPAN8, TTC17, TTC27, TTC31, TTC8, TTI2, TTL, TTLL12, TTLL4, TUBA1C, TUBB4B, TUBB6, TUBGCP2, TUT4, TXLNA, TXNDC16, U2AF2, UBA7, UBAP2L, UBE2N, UBE3A, UBE3D, UBE4A, UBN1, UBP1, UBR1, UBR2, UBR4, UBR5, UBR7, UBXN6, UGCG, UGGT2, UNC119, UNC119B, UNC13D, UNC93B1, UPF1, UPF2, UQCRB, URB1, USO1, USP13, USP28, USP32, USP34, USP7, USP8, UTP20, UTRN, VAC14, VIL1, VIM, VIRMA, VPS13C, VPS26A, VPS37A, VPS37B, VPS39, VPS41, VPS4B, VPS53, VPS8, VWA8, WARS2, WAS, WASF2, WBP2, WDFY4, WDR1, WDR11, WDR18, WDR24, WDR35, WDR36, WEE1, WFS1, XDH, XIAP, XPO1, XPO4, XPO5, XRCC5, XRN1, XYLT1, YES1, YME1L1, YPEL3, YTHDC1, YTHDC2, YTHDF1, YTHDF2, YWHAH, YY1AP1, ZBTB11, ZC2HC1A, ZC3H12A, ZC3H18, ZC3HAV1, ZCCHC4, ZEB2, ZER1, ZFAT, ZFP69, ZFYVE16, ZMIZ2, ZMYM1, ZMYM2, ZMYM4, ZMYM6, ZMYND11, ZNF107, ZNF12, ZNF138, ZNF184, ZNF195, ZNF254, ZNF326, ZNF394, ZNF397, ZNF432, ZNF486, ZNF490, ZNF506, ZNF529, ZNF530, ZNF558, ZNF598, ZNF675, ZNF684, ZNF697, ZNF708, ZNF724, ZNF805, ZNF91, ZNF92, ZNF93, ZNFX1, ZSCAN25, ZWILCH, ZYX
